Paper: PMC10152237
Source: Rummagene, which extracts columns of genes from supplementary tables. Genes are given as human symbols even where the study used another organism, and not in the table's order.

Column: can-22-2585_supplementary_file_3_supplementary_tables.suppst1-st5.xlsx-Supplementary_Table_S5-Unnamed_2
Caption: Supplementary Tables  Click here for additional data file
Genes (47): RPS6 RPL34 RPL17 SPCS2 NAGK PC HSPB1 CDC42 HSPA5 DSTN GOLT1B RPL28 HSPD1 EEF1E1 MYL6 P4HB PSMA3 MYH14 SNRPD3 RAB1A HSPH1 RPL23 HSPA8 SOD1 FUS TPM3 ENO1 NCAM2 ERH ALB TXN CFL1 HNRNPD YWHAZ SYNCRIP TUBGCP6 PKM RPS3A RPS14 RPL15 ATP5F1A NCK1 UBA52 EIF5A2 GTF2F1 ATP1A1 RAN
